Paper: PMC12542204
Gene lists read by software from the paper's tables and supplementary files (Rummagene). Names were converted to human gene symbols, whatever the organism studied; row order is not kept.

Column: 12935_2025_4011_MOESM5_ESM.xlsx-TableS1-Unnamed_1
Genes (124): ITGB2, CR2, CASK, HAVCR2, MME, MS4A1, KLRC1, GP1BA, XBP1, CSF1R, IL4R, CD83, CD27, TCL1B, CD44, MZB1, CD1C, CD68, FCER1A, S100A8, GCNT1, FCRL3, CD5, TAGLN2, KLRK1, MRC1, CD58, ENTPD1, SLAMF7, CD79B, CD2, CTLA4, CD8A, ITGAX, SELL, PRF1, CCL3, BTLA, CD8B, YBX3, CD28, FCGR3A, TNFSF13B, CD74, CD38, CD69, CCR7, CEACAM8, CD24, IL3RA, CD247, LYN, UCHL1, TNFRSF18, IL2RB, CD52, IRF4, CD163, SDC1, HOXB2, CXCR6, LYZ, ITGA2B, PTPRC, CLEC4C, CD4, CLEC10A, CD3G, LILRA4, PDCD1, BTK, ITGAM, CMTM7, CD101, CCR10, S100A12, ZAP70, ITGA1, CD37, BCL7A, HLA-DRA, CD6, ITGA4, TFRC, CD3E, KIT, FCGR3B, IL2RA, GZMK, LY9, CD160, CD70, DPEP1, BLNK, GZMB, FUT4, FOXP3, NKG7, KLRB1, VPS53, S100A9, CX3CR1, KLRF1, TIGIT, ICAM1, CD86, NCAM1, GNLY, KLRG1, KLRD1, CD19, IL7R, CD7, CLEC9A, CD79A, CCL5, CD3D, FCER2, CD33, IKZF2, CXCR2, APLP2, TCL1A, CD14

Column: 12935_2025_4011_MOESM5_ESM.xlsx-TableS3-Table_S3_Differentially_expressed_genes_among_clusters_in_the_T_cell_population
Genes (499): CCL4, S100A4, TMSB10, ETS1, RPL3, RPS7, STK4, FTL, PPP1CA, SUN2, ACTR2, HLA-DPA1, NACA, DDX3X, RPL32, RPL19, SLC25A39, RPS4Y1, RPL23A, PRKCH, LAPTM5, PPP2R5C, RBM8A, RPS20, RPL37, HSPE1, RPL23, MT-ND2, SF3B1, MT2A, REL, CD74, TCF25, SYNE2, DDX17, AHSP, CD7, SQSTM1, RACK1, NCOR2, ID2, CALM2, KLRD1, MT-ND3, ITM2B, NEU1, MSN, MYL12A, PSMB9, PTGER4, NHERF1, RPS10, EEF2, UBL5, COXFA4, NDUFA3, ACTR3, COX6A1, HBD, EEF1B2, FOSB, ATP5ME, CD99, KDM6B, IL7R, SEPTIN7, GZMM, H3-3A, FXYD5, HOPX, EFHD2, HSP90B1, ZAP70, EIF5, CORO1A, IL32, AKNA, AHNAK, TMA7, CST7, TUBA1B, RPS28, CD37, H4C3, ARL4C, HBA2, DNAJB1, HSPA5, WIPF1, RPL22, HNRNPDL, HNRNPA3, RPL14, BUD31, PTMA, TAGLN2, RPL36AL, RASGEF1B, RPL37A, ARPC2, MT-CYB, NFKB1, RPS21, STK10, TRA2B, GADD45B, CLIC1, IER2, ACTB, ELOB, ADGRE5, PPP1R2, KLF6, TGFB1, RNASEK, SON, RPL38, B2M, MYH9, RPS13, MT-ND5, RPS15, RPLP2, CD3D, PER1, RPL28, CFLAR, MCL1, CREM, ZEB2, LTB, CYBA, FTH1, MT-ND6, GMFG, SUB1, MBP, FUS, UQCR10, DNAJB6, TLE5, STK38, ANKRD44, RHOH, CD3G, GAPDH, ATRX, ICOS, NR4A2, MACF1, PPIA, SLC25A37, PPIB, RPS27A, RPLP1, HNRNPC, SNRPD2, HNRNPA1, RPL12, RPL7, GNG2, DUSP2, RPS5, NFKBIA, RPL30, SRSF3, TXNIP, VIM, GZMK, TUBA4A, PTPRCAP, PFN1, DDIT4, MT-CO1, UBC, C12orf57, AOAH, PSMA7, ZFP36L2, SAP18, PDIA3, RPL34, PYHIN1, FOS, JUNB, RPL39, KLF2, LRRFIP1, PSME1, CHCHD2, RAC2, LCP1, RPL6, MIF, APOBEC3G, NUCLEOLIN, S100A10, TSC22D3, RIPOR2, MYADM, SLC2A3, MYO1F, GNLY, HLA-A, CD52, RPSA, RPS25, EIF4A2, FYN, RPL22L1, RSRC2, RBM39, SERF2, CD8B, LGALS1, LDHA, POLR2L, PLEK, JAK1, CTSC, IRF1, BIN2, SPN, SLC25A3, BTG2, PTP4A2, HLA-B, ITGB1, RPL24, RPS17, CRIP1, SPOCK2, ITGA4, RPS23, SRSF7, TUBB4B, CCL4L2, MT-ND1, ATP5MG, CD69, RPL18A, MT-ND4L, TAF1D, MYL6, HLA-E, EEF1G, JUND, BCLAF1, CCNL1, TMBIM6, GPR183, RPL18, UQCR11, CNBP, ZC3H12A, UTRN, FCGR3A, CALR, RPL8, CDC42, RPL36A, CXCR4, NR4A1, ZFP36L1, TPT1, GSTP1, RPS6, MT-CO3, NASP, SPON2, KLRF1, BCL3, DYNLL1, RPS18, RPL27A, RPL10A, PABPC1, IFRD1, CTSW, KLRG1, DENND4A, RBFOX2, ADGRG1, COX8A, FAU, BHLHE40, ATP5MJ, TRAF3IP3, RPL9, RPS14, CD2, YPEL5, CD8A, DNAJA1, ANXA1, N4BP2L2, MYL12B, UBA52, CLK1, IKZF3, IKZF1, CSRNP1, KLRB1, S100A11, RNF213, TYROBP, RSRP1, PNRC1, YBX1, OST4, HLA-C, LNPEP, HSP90AB1, ATP5MF, RPS15A, SYNE1, PPDPF, HSPA1A, HLA-DRB1, RPS19, RPL10, IL2RB, RPL21, RPL35A, RPL35, CFL1, EEF1A1, NPM1, AKAP13, YWHAB, BNIP3L, LITAF, HNRNPU, RPL13A, PLAAT4, RPL27, ARGLU1, CD44, UBE2D3, SH3BGRL3, RHOA, JUN, H2AZ1, RPS3A, HSPH1, BTG1, EEF1D, SFPQ, PRF1, ARHGDIB, GZMB, RPS2, SRSF11, COX7A2, COMMD6, RORA, RESF1, STK17B, RPS27, EIF1, HBP1, ATP5F1E, RPS26, YWHAZ, UBB, HCST, FGFBP2, ANKRD12, SARAF, COX6B1, RPL29, DDX5, SAT1, COX7C, HBB, RPS9, EIF4A3, RPS16, MT-ATP6, ARPC3, BRD2, SAMD3, IFITM1, HSPA8, CD3E, SSR4, RGCC, HSPA1B, ATP5MC2, RPL26, RPS29, RPS8, IQGAP1, MT-ATP8, BTF3, NOP58, EIF4A1, HINT1, ACTG1, RPS24, MBNL1, RPLP0, CMC1, LMNA, NR3C1, RPL4, RAP1B, ELF1, NDUFB11, PNISR, RPS12, TNFAIP3, RPL13, SLC25A6, LIMD2, TOMM7, HNRNPA2B1, RPL15, SLFN5, SRGN, H3-3B, PPP1R15A, GIMAP7, ZFP36, EZR, KMT2E, RPL41, BBLN, TAGAP, ATP5MK, TGFBR3, PFDN5, LSP1, STK17A, DUSP1, ITGB2, NKG7, KRTCAP2, HSPD1, ODC1, CELF2, PIM3, SRP14, IL10RA, TPM3, TLN1, GZMA, RPL11, HSP90AA1, CCL5, TMEM258, UBE2S, CD247, FLNA, NDUFA1, PTPRC, HBA1, ARID4B, COX6C, GNAS, IFITM2, ATM, RPL7A, ALAS2, CAST, HLA-DPB1, DDX24, EVL, S100A6, GYPC, SRRM2, CDC42SE1, CALM1, MT-CO2, LDHB, UQCRB, APOO, RPL31, TUBA1A, OAZ1, IER5, SRSF2, EMP3, SNCA, RPS4X, CCR7, TMSB4X, GZMH, COX4I1, CX3CR1, ARPC1B, ITGAL, RPL17, PRRC2C, RPS11, TAPBP, RPL36, RPS3, RPL5

Column: 12935_2025_4011_MOESM5_ESM.xlsx-TableS4-Table_S4_Differentially_expressed_genes_between_mTNBC-enriched_clusters_and_healthy_donor_enriched_clusters_in_the_effector_T_cell_population
Genes (193): RPLP2, RPL35A, LGALS1, TPM3, RPS5, RPL13, CD52, ARPC3, RPL17, CCL4, HCST, LITAF, OST4, SH3BGRL3, NHERF1, ITGB2, EEF1B2, TMSB4X, CD3D, COX6B1, KLF2, RPL13A, HLA-B, HNRNPA1, PSMA7, EMP3, SARAF, RAC2, MT-CYB, EEF1A1, ATP5F1E, ACTB, RPS11, RPL15, GZMM, RPL4, RPL36A, YWHAB, SUB1, PPDPF, HSPA8, RPS2, RPS25, IL32, UBL5, AHNAK, PFDN5, MT-CO2, BTG1, JUNB, YWHAZ, S100A6, CD8B, UBB, NCOR2, RPS13, CMC1, HINT1, RPL19, UBA52, RPL22, RPS20, RPL28, CD99, CALM1, RPS29, COX7C, PTPRCAP, HLA-E, MT-ATP8, MT-ND4L, LAPTM5, RPS16, RPS6, HLA-A, ACTG1, S100A11, TXNIP, MT-ND2, CTSW, MT-CO3, TOMM7, EEF2, ZFP36L2, MT-ND5, NPM1, GZMH, PABPC1, CORO1A, EIF1, RPL27A, NKG7, MT-ATP6, UQCRB, RPL9, SON, RPL27, GZMA, RPSA, HLA-DPB1, HLA-DRB1, COX4I1, KLRG1, KLF6, S100A4, RPL24, RPS4Y1, PNRC1, RPS12, FTL, PFN1, LCP1, RPL23, LIMD2, CD74, RPL7, CCL5, LDHB, PLAAT4, HLA-DPA1, SNRPD2, CYBA, PSMB9, RPL38, RPL5, PLEK, UBC, FGFBP2, TSC22D3, RNF213, RPL35, CD8A, HSP90AA1, GZMK, MT-CO1, PPIB, COXFA4, CALM2, IFITM2, RHOA, CST7, RPS10, KLRD1, NACA, GMFG, COMMD6, CLIC1, RPS15A, HOPX, PTPRC, RAP1B, TMSB10, MYL12B, ARHGDIB, H3-3B, RPLP0, ARL4C, RPL37, MT-ND3, KLRB1, RPL31, RPS3, GIMAP7, RPL21, LSP1, GNLY, RPL36, RPS17, GZMB, RPS4X, TLE5, TMA7, RPL10A, B2M, EFHD2, ATP5MG, PTMA, PRF1, H3-3A, COX6C, IFITM1, RPL10, RPL7A, CD3E, ATP5MC2, RPL37A, CFL1, SRP14, RPL36AL, FLNA, CD2, HLA-C, BTF3

Column: 12935_2025_4011_MOESM5_ESM.xlsx-TableS5-Table_S5_Differentially_expressed_genes_between_patients_with_mTNBC_and_healthy_donors_in_the_effector_T_cell_population
Genes (178): PABPC1, COMMD6, IFITM1, CST7, TMA7, HLA-DPB1, UBB, MT-ND6, PRF1, PFDN5, SON, MT-CO2, MT-ATP8, TPM3, NHERF1, PFN1, RPL32, CD74, RPL18, HLA-B, CDC42, FAU, CTSW, CD3E, LGALS1, RPLP1, RPS19, CORO1A, RPL31, RPL29, HLA-DRB1, H3-3A, RHOA, SH3BGRL3, RPL27A, ITGB2, NPM1, RPL17, NKG7, CD3D, COX7C, HLA-E, RPL10A, RPL37A, PLAAT4, CLIC1, CRIP1, GAPDH, RPL23, IL7R, RPS12, ATP5MC2, SRP14, RPL41, S100A4, PPIA, RPL28, RPL7, FLNA, RPS14, RPS8, DDX5, RPS4X, COX6C, B2M, PTPRCAP, RPL7A, ZFP36L2, RPS3, RPS21, RPS15, RPL18A, IL2RG, TMSB10, RPS10, RPS16, PSMB9, HSPA8, CD99, IFITM2, TOMM7, RPL36A, LSP1, GZMA, PTMA, MT-CYB, MT-ATP6, HLA-DPA1, CD8B, ATP5MG, ACTG1, CMC1, MT-CO3, GIMAP7, RAC2, HMGB1, SUB1, CD8A, RPL19, RPS27, MT-ND4, ACTB, S100A6, CCL5, AHNAK, RPL36AL, EEF1B2, ARL4C, RPL4, ITM2B, YBX1, GMFG, LITAF, HINT1, EEF1G, HLA-C, LCP1, MT-ND2, PNRC1, ANXA1, IL32, RPS20, RPL9, RPL30, KLRD1, EFHD2, CCL4, HLA-A, MT-ND4L, S100A11, RPL38, OST4, MYL12B, PLEK, JUNB, CD52, RPS29, RPS7, PPIB, GNLY, KLRG1, VIM, RNF213, CALR, RPS15A, GZMM, PTPRC, FTL, TSC22D3, UQCRB, PPP2R5C, YWHAZ, GZMH, RPL13A, KLRB1, HOPX, UBL5, ARPC3, RPL13, CYBA, PPDPF, GZMB, ATP5F1E, JUND, RPL5, MT-ND5, HCST, S100A10, EEF1A1, RPS11, ARPC1B, ARHGDIB, RPL21, RPL22, BTF3, RPL26, NCOR2, RPL27

Column: 12935_2025_4011_MOESM5_ESM.xlsx-TableS6-Table_S6_Univariate_and_multivariate_Cox_regression_analysis_in_the_TCGA-BRCA_TNBC_cohort
Genes (11): FLNA, GNLY, KLRB1, CTSW, PRF1, GZMA, KLRD1, GZMB, B2M, CCL5, ACTB

Column: 12935_2025_4011_MOESM5_ESM.xlsx-TableS7-Table_S7_Expression_levels_of_the_nine_preselected_prognostic_DEGs_in_relation_to_chemotherapy_exposure_and_treatment_responsiveness
Genes (9): CTSW, B2M, PRF1, KLRD1, KLRB1, GNLY, GZMB, GZMA, CCL5
